Gene lists read by software from the paper's tables and supplementary files (Rummagene). Names were converted to human gene symbols, whatever the organism studied; row order is not kept.

Genes (5): HLA-DQB1, HLA-A, HLA-C, HLA-DRB1, HLA-B
Column: Table_4.xlsx-Supplementary_Table_2-Supplementary_Table_S4_Effect_of_HLA_allele_and_epitope_mismatching_in_each_locus_on_gradeII-IV_aGVHD_gradeIII-IV_aGVHD_and_non-relapse_mortality
Caption: EMM and HLA-C EMM were associated with higher risks for severe aGVHD and NRM (**Supplementary Table S4**)  Click here for additional data file

Paper: PMC8928463
